Source: Rummagene, which extracts columns of genes from supplementary tables. Genes are given as human symbols even where the study used another organism, and not in the table's order.

Genes (5): XCL1, OXTR, CD1B, PLCG2, NGF
Column: fgene-11-00499.nxml--Gene_symbol
Caption: cancer by evaluating the IRGs’ relationships with clinical variables (age, sex, and tumor stage) (**Table 3**)  Relationships between risk factors (the risk score and the risk genes) and clinical variables in colon cancerCD1BXCL1PLCG2NGFOXTRRisk Score

Paper: PMC7253627
